Source: Rummagene, which extracts columns of genes from supplementary tables. Genes are given as human symbols even where the study used another organism, and not in the table's order.

Genes (99): ACTG2, ADAM12, ADAMTS5, AIF1, AOC3, APBB1IP, ARHGAP28, ASPN, BGN, C1QA, C1QB, C3AR1, CCR1, CD14, CD163, CD200, CD248, CD86, CD93, CDH5, COL10A1, COL15A1, COL1A2, COL3A1, COL5A3, COL6A3, COL8A2, COMP, COX7A1, CSF1R, CXCL12, CXCL14, CXCL9, DCN, DDR2, ECM2, EDIL3, EDNRA, EGFL6, EMCN, ENPEP, ENPP2, ERG, F13A1, FASLG, FBLN2, FCGR2A, FCGR2B, FMO1, FRZB, GIMAP5, HEPH, HGF, IGSF6, ISLR, ITGAM, ITIH3, ITIH5, ITM2A, KCNJ8, KDR, LDB2, LRRC32, LUM, LY86, MAF, MMP3, MS4A4A, MS4A6A, MXRA5, OLFML2B, PCDH12, PDE2A, PDGFRB, PLXDC1, PRKG1, PTGIS, RAMP3, RARRES2, RASGRP3, RUNX1T1, SAMSN1, SERPING1, SFRP4, SH2D1A, SIGLEC1, SP140, SPON1, SPON2, SULF1, TFEC, THBS2, TLR2, TNFSF4, VCAM1, VSIG4, WNT2, ZEB2, ZNF423
Column: Table_2.xls-stromalGene-diff-ID
Caption: Moreover, the genetic differences in stromal signature and immune signature were sorted out ( **Table S2**)  Click here for additional data file

Genes (88): ADAM8, ARHGEF6, BCL2A1, BIN2, CCL5, CD2, CD247, CD27, CD302, CD37, CD3D, CD52, CD74, CLEC2B, CORO1A, CST7, CSTA, CYBB, EMP3, FCER1G, FGL2, FGR, FLI1, GBP2, GIMAP4, GIMAP6, GLRX, GMFG, GMIP, GNLY, GZMB, GZMH, GZMK, HLA-DPA1, HLA-DRA, HLA-E, HLA-F, IFI30, IL10RA, IL18RAP, IL2RB, IL2RG, IL32, IRF8, ITGA4, ITGAL, KLRB1, KLRK1, LAIR1, LAPTM5, LCK, LGALS9, LILRB1, LILRB2, LPXN, LSP1, LST1, LTB, LY96, LYZ, MFSD1, MICAL1, MNDA, MSN, MYO1F, NCF4, NFKBIA, NKG7, P2RY14, PSTPIP1, PTGER2, PTPRE, RAC2, RASSF2, RGS1, RHOG, RHOH, S100A8, SELPLG, SH2B3, TCIRG1, TNFAIP3, TPP1, TPST2, TRAF3IP3, TYROBP, VAV1, ZAP70
Column: Table_2.xls-immunGene-diff-ID
Caption: Moreover, the genetic differences in stromal signature and immune signature were sorted out ( **Table S2**)  Click here for additional data file

Paper: PMC9582538
